Gene lists read by software from the paper's tables and supplementary files (Rummagene). Names were converted to human gene symbols, whatever the organism studied; row order is not kept.

Genes (34): ATG5 BAX CALR CASP1 CASP8 CD4 CD8A CD8B CXCR3 EIF2AK3 ENTPD1 FOXP3 HMGB1 HSP90AA1 IFNA1 IFNB1 IFNG IFNGR1 IL10 IL17A IL17RA IL1B IL1R1 IL6 LY96 MYD88 NLRP3 NT5E P2RX7 PDIA3 PIK3CA PRF1 TLR4 TNF
Column: Table1.xlsx-Table_S1-Table_S1_Summary_of_immunogenic_cell_death-related_genes_collected_from_previously_published_studies; Table1.xlsx-Table_S1-Unnamed_1

Genes (323): ABCA1 ACACA ACADL ACOT8 ACOX1 ACSL1 ACSL5 ACTA2 ACTR3B ACVR2A ADA ADHFE1 ADIPOQ AGAP2 AGPAT1 AK2 ALDOB ALKBH3 ALKBH5 ALOX12B ALYREF AOC2 APC ARMCX4 ASAH1 ASRGL1 ATG13 ATG16L2 ATG5 AURKA AURKB BATF BCAT1 BCL10 BCL6 BEX4 BGN BID BLMH BMP5 C2CD4A C2CD4B CAPN10 CAPN2 CAPRIN2 CASP6 CAV1 CBLN2 CCAR2 CCDC80 CCL11 CCL20 CCL24 CCNE1 CCNG1 CD36 CDC25A CDC42 CDH6 CDK1 CDKN2A CHAF1B CLDN1 CLEC11A CLU CMPK2 COL1A1 COL1A2 COL3A1 COLEC12 CPT2 CRLF1 CRYAB CSGALNACT2 CUBN CXCL1 CXCL12 CXCL2 CXCL5 CXCL9 CYB5R3 CYP24A1 DACT1 DACT3 DAPK2 DCBLD2 DDIT4 DENND5B DENND6B DHX9 DKK1 DKK3 DLC1 DMBT1 DNAJB1 DNAJB2 DNAJB9 DOCK2 DOK6 DPP7 DPYSL3 DRD4 DST DTX3L DUOX1 ECM1 EDAR EEF1A2 EGFR EIF3D EIF4A2 ELL ENDOU ENO3 ENPP2 EPHB2 EPHB3 EREG ESM1 F2RL1 FAM117B FASLG FASN FBP1 FCER2 FDFT1 FGF2 FKBP1B FN1 FOXM1 FSTL1 FUCA1 GADD45B GAL GAP43 GAS6 GAST GCNT2 GJA1 GNAI3 GNPDA1 GPD1 GPD1L GPI GPR75 GSPT1 GSR GSS GZMB HAX1 HDAC9 HDLBP HES6 HEYL HK1 HMGCS2 HOXC6 HS2ST1 HSP90B1 HSPB1 IGF2BP3 IGFBP2 IGFBP3 IL15 IL36R IL7 IRF1 IRF2 ITGA5 ITGB1 IZUMO2 JDP2 KDM3A KIF26B KLK10 KRT6A LAMA2 LAMC2 LCA5 LCN1 LEF1 LEMD1 LEP LPGAT1 LRP2 LRRC59 LRRC8A LRTM1 MAD2L1 MAGEA1 MAGEE1 MAP3K14 MAP4K4 MBTD1 MCM4 MDM2 MEIS2 MEST MFN2 MINPP1 MMP12 MMP16 MMP3 MMP9 MPC1 MRPS18C MSLN MVD NAF1 NAP1L2 NCOA7 NDRG1 NFS1 NLGN3 NOS2 NOVA1 NOX4 NPR3 NRG1 NT5E NUDT10 NUP62 OAS1 OLFM4 ORAI3 PEA15 PEX14 PEX3 PHF19 PHF2 PHF20L1 PHYHIPL PIK3CA PLIN4 PLOD2 PLOD3 PMCH PMM2 PNPLA4 POLE POLR1D POSTN POU4F1 PPARGC1A PPP1R15A PRELID2 PSPC1 PTGES3 PTPRZ1 PTRH2 PUS7 RBCK1 RBP1 RHOC RNASET2 RPL3L RPS6KB1 RRP1B S100A10 S100A2 SATB2 SCARA3 SCD SCG2 SEMA3A SERPINE1 SFRP1 SFRP2 SFRP4 SHOC2 SIRT1 SIX4 SLC10A2 SLC2A3 SLC4A4 SLCO4C1 SLIT2 SNAI1 SOCS3 SPP1 SRD5A3 STMN1 SYNGR1 TAGLN TERF2IP TFAP2C TGFB1 THBS2 TIMP1 TKTL1 TM4SF1 TMCO6 TNFAIP8 TNFRSF10C TNFRSF11A TNFRSF13C TNFRSF14 TNS1 TONSL TP63 TRAF3 TRIP10 TSC22D3 UCHL1 UCN UGT2B17 ULBP2 UPK3B UTS2 UVRAG VAMP7 VEGFA VGF VIP WASF1 WDR4 WNT11 WNT5A YTHDC2 YWHAB ZBTB44 ZFPM2 ZNF426
Column: Table2.xlsx-Table_S2-Unnamed_3

Genes (768): ABAT ABCA1 ABCB1 ABCD1 ABHD3 ABTB1 ACADM ACAP1 ACP5 ACTG1 ACTN4 ACTR3 ADA2 ADAM12 ADAM28 ADAM8 ADAMTS12 ADAMTS3 ADCY9 ADGRE1 ADGRE3 ADRM1 AHCYL1 AHCYL2 AHNAK AHSA1 AICDA AIF1 AIM2 AKNA AKR7A3 AKT3 ALCAM ALDH1A2 ALDH3A2 ALDH9A1 ALOX15 AMPD2 AMT ANK1 ANKRD22 ANXA5 APOBEC3A APOL3 AQP3 AQP9 ARHGAP10 ARHGAP15 ARHGAP25 ARL1 ASB2 ASGR1 ASGR2 ATIC ATM ATP10D ATP5F1A ATP5F1B ATP5MG ATP6V1A ATP6V1B2 AXL B3GALNT1 B3GALT2 B3GAT1 BACH2 BASP1 BBS12 BCL11B BCL2 BCL2L1 BCL6 BIRC3 BIRC5 BLK BMI1 BRIP1 BST1 BST2 BTN2A2 BTN3A2 BTNL8 BZW2 C1GALT1C1 C1QB C1QC C1orf162 C1orf54 C2CD4A C2CD4B C3AR1 C5AR2 C5orf15 CA2 CALD1 CAMTA1 CAPG CAPZA1 CARD8 CASP3 CASP5 CASQ1 CAVIN2 CBX6 CCDC88A CCL1 CCL13 CCL14 CCL18 CCL20 CCL21 CCL23 CCL26 CCL3L1 CCL3L3 CCL4 CCL5 CCNA1 CCNA2 CCNB1 CCR2 CCR5 CCR7 CCR9 CCT6B CD101 CD109 CD14 CD151 CD160 CD180 CD19 CD1D CD2 CD200 CD207 CD209 CD22 CD27 CD300E CD300LB CD300LF CD302 CD33 CD36 CD37 CD38 CD3D CD3E CD3G CD4 CD40 CD47 CD48 CD52 CD53 CD55 CD59 CD6 CD63 CD68 CD69 CD7 CD70 CD72 CD79B CD83 CD84 CD86 CD8A CD96 CDA CDC25C CDC5L CDC7 CDH2 CDH3 CDHR1 CDK5 CDK5R1 CDKN3 CEACAM3 CEACAM8 CEBPA CENPF CETN3 CFHR3 CFL1 CFLAR CFP CHRM3 CHST12 CHST15 CLCN5 CLEC10A CLEC17A CLEC1A CLEC4A CLEC4C CLEC5A CLEC7A CLEC9A CLECL1 CLIC2 CLIC3 CLTB CMA1 CMKLR1 CNPY3 CNPY4 CNR1 CNR2 COL23A1 COL4A1 COL4A4 COL5A3 COX7A2L CPA3 CPM CR2 CREB1 CREB3L4 CREB5 CRTAM CRTC2 CRTC3 CRYBB1 CSE1L CSF1 CSF1R CSF2 CSF2RA CSF3R CSNK2A2 CSRP2 CSTA CSTB CTBS CTPS1 CTSD CTSG CTSS CTSZ CXCL1 CXCR1 CXCR2 CXCR4 CXCR6 CYBB CYLD CYP27A1 CYP27B1 CYRIA CYTH1 DAB1 DAB2 DACH1 DAPK1 DAPK2 DAPP1 DARS1 DAXX DAZAP2 DBNL DCAF12 DDX17 DDX55 DEPDC5 DGKH DHFR DLC1 DLEU7 DLL4 DNAJC12 DOC2B DOCK9 DPP4 DPYD DRC2 DUSP14 DUSP2 DUSP6 DYNLL1 DYRK2 EGR3 EIF1 EIF3M EIF4A1 ELMO2 ELMOD3 EMP1 EMP3 ENC1 ENG ENPP1 ENTPD5 ERBB3 ESCO2 ETS1 EVI5 EXO1 EXOC6 EXOSC9 EZH2 F11R F12 F13A1 FABP1 FABP5 FADD FASLG FBXO30 FCAR FCER1A FCER1G FCGR1A FCGR2A FCGR2B FCGR2C FCGR3A FCGR3B FCN1 FCRL1 FCRL2 FCRL3 FCRL4 FCRL5 FCRL6 FCRLA FERMT3 FES FFAR2 FGF18 FGF2 FGF7 FKBP4 FLT3LG FN1 FOSB FOSL1 FOXP3 FPR1 FPR2 FRAT2 FRMD4A FST FSTL1 FTL FUCA1 FURIN FUT4 FUT5 FYN FZD2 FZR1 GAB3 GABARAP GASK1B GATA2 GATA3 GATM GBP3 GDE1 GEMIN6 GFPT2 GIPR GLIPR1 GLS2 GLUD1 GM2A GMPR GNAI1 GNG7 GNLY GPR137B GPR18 GPR183 GPR25 GPR27 GPR65 GPRC5C GPSM3 GPT2 GPX1 GRB2 GREM2 GRIN1 GSS GSTA4 GUSB GZMA GZMH GZMK GZMM HAL HAPLN3 HAVCR1 HDAC9 HDC HDGFL2 HELLS HEY1 HIGD1A HIVEP2 HK3 HLA-DMB HLA-DOB HLA-DPA1 HLA-DPB1 HLA-DQA1 HLA-DQA2 HLA-E HNMT HOXA1 HRH1 HS2ST1 HS3ST1 HSD11B1 HSPA4 HSPA6 HSPB6 HTR2B HUNK HVCN1 IARS1 ICAM2 ICAM3 IDH3A IFI16 IFITM2 IFT80 IGF1 IGF2 IGFBP5 IGSF6 IKZF1 IL10RB IL12A IL17A IL17C IL17F IL17RA IL17RC IL17RE IL18BP IL1RN IL21R IL23A IL26 IL2RB IL32 IL34 IL3RA IL4R IL5RA ILDR1 INKA2 INPP5F IRAG2 IRF1 ISM2 ITGA2B ITGA4 ITGA9 ITGAL ITGAM ITGB1 ITGB2 ITGB4 ITIH2 ITK IVNS1ABP KANK2 KDM4C KIF11 KIR2DL1 KIR2DL2 KIR2DL3 KIR2DS1 KIR2DS2 KIR2DS4 KIR2DS5 KIR3DL1 KIR3DL2 KIRREL3 KLF5 KLHL21 KLHL7 KLRC1 KLRF1 KLRG1 KNTC1 KRT23 KRT80 KRT86 L1CAM LAIR2 LAMC1 LAMP2 LAMP3 LCK LCORL LDB3 LGALS1 LGMN LILRA5 LILRB5 LIME1 LIPA LMNB1 LONRF3 LRP1 LRRC32 LRRC42 LSP1 LST1 LTC4S LTK MAGED1 MAK MAN1B1 MAPK7 MARCKSL1 MARCO MBP MC5R MDH1 METRNL METTL21A MFAP3L MGAM MICA MICAL3 MICB MINPP1 MLST8 MMD MMP12 MMP15 MMP25 MNDA MOCOS MPL MPZL1 MRC1 MS4A1 MS4A2 MS4A6A MSRB1 MYC MYL6B NAA16 NCAM1 NCF1 NCOA4 NCR1 NCR2 NDUFB9 NEFL NFATC2IP NFKBIA NIBAN3 NKG7 NME8 NOL11 NOS2 NOTCH3 NPL NR4A3 NRP1 NRP2 NTRK1 NUCB2 NUF2 OFD1 OGT OSBPL1A P2RX5 P2RY10 P2RY14 PARVG PDCD1 PDCD1LG2 PDCD6 PDE4B PDE6C PDGFRL PDIA4 PDPN PELO PGGHG PHLDA1 PHRF1 PIK3IP1 PILRA PKD2L2 PKM PLA2G4A PLAU PLEK PNOC PNPLA6 PORCN PQBP1 PRC1 PRDX1 PROK2 PRSS23 PSAP PSAT1 PSMC4 PTGDR2 PTGER2 PTGES2 PTGIR PTGS1 PTGS2 PTRH2 RAB1A RAB27B RAB38 RAE1 RAET1E RALB RARA RBMS3 RCSD1 RDX REPS1 RETNLB RETREG1 RGS1 RGS16 RHOA RNASE2 RNASE3 RNF125 RNF128 RNF141 RPL37A RPS24 RPS7 RPS9 RRAGD RRP12 RTKN2 RUBCN RUNX2 RYR1 S100A12 S100A4 S100A8 S100A9 SAMSN1 SAV1 SCG2 SDCBP SEC14L1 SELE SELL SELP SERTAD2 SETD7 SFXN3 SH2D6 SH3KBP1 SIGLEC1 SIGLEC10 SIGLEC14 SIGLEC5 SIGLEC6 SIGLEC7 SIGLEC8 SIGLEC9 SIK1 SIRPA SIRPG SIT1 SKAP1 SLA SLAMF9 SLC15A3 SLC18A2 SLC25A37 SLC35B3 SLC6A4 SLC7A7 SMAD4 SMCO4 SNURF SORL1 SOX5 SP100 SPCS3 SPIB SPP1 SRA1 ST3GAL6 ST8SIA4 STAB1 STAC STAP1 STAT5A STAT5B STEAP4 STX4 SYNM TACSTD2 TAGAP TAL1 TBX21 TCL1A TEX264 TFEC THBD THUMPD2 TIGIT TIMM13 TIPIN TLR8 TLR9 TMBIM6 TMED2 TMPRSS3 TNFAIP2 TNFRSF10C TNFRSF11A TNFRSF17 TNFRSF1A TNFRSF6B TNFSF14 TNIP2 TOGARAM2 TOX4 TPK1 TRADD TRAF1 TRAF3IP2 TRAT1 TREM1 TREM2 TREML1 TREML4 TRIB2 TSLP TXNIP TYRO3 UBA52 UBASH3A UBD ULBP1 UPK3A UPP1 UQCRB USP9Y VCAM1 VIM VNN1 VNN2 WIPF1 WNT5B XPO6 XRCC6 YBX2 ZAP70 ZCCHC2 ZCRB1 ZEB2
Column: Table3.xlsx-Table_S3-Table_S3_Marker_genes_for_28_immune_cell_types

Paper: PMC12307400
